Paper: PMC11875019
Gene lists read by software from the paper's tables and supplementary files (Rummagene). Names were converted to human gene symbols, whatever the organism studied; row order is not kept.

Column: v1.xml-TABLE_1-Gene_name
Genes (8): MTHFS, TK1, RRM1, MTHFD1, CAD, TYMS, RRM2, DHFR
